Paper: PMC9678317
Gene lists read by software from the paper's tables and supplementary files (Rummagene). Names were converted to human gene symbols, whatever the organism studied; row order is not kept.

Column: pone.0277937.s005.docx-0-Acronym_if_applicable
Caption: systems, the assay was prepared for 96-well culture testing supernatant for 15 injury biomarkers (**S3 Table**)  15 marker Luminex panel and abbreviations.(DOCX)  Click here for additional data file
Genes (8): LCN2 CXCL1 B2M TFF3 VEGFA A2M SPP1 IL18
